Paper: PMC12855060
Gene lists read by software from the paper's tables and supplementary files (Rummagene). Names were converted to human gene symbols, whatever the organism studied; row order is not kept.

Column: fimmu-16-1724561.nxml-Table_3-Host_factors
Genes (5): EGFR CTSL TMPRSS2 ATP1A1 CH25H
